Source: Rummagene, which extracts columns of genes from supplementary tables. Genes are given as human symbols even where the study used another organism, and not in the table's order.

Genes (50): ACTN4, ADIPOR1, AKAP9, ANKRD10, ANXA11, ARHGAP29, ASPH, C6orf62, CBX6, CREBRF, CSNK1A1, EEF1A1, EMP2, EZR, FAU, FKBP2, FTH1, GPM6A, GREM1, HSP90B1, ITPRIPL2, KLF6, KRT19, LARP1, LRRFIP1, MAP1LC3B, MLEC, MYH7, MYO6, N4BP2L2, NDUFS6, NEMF, NFIA, NR4A2, PABPC1, PFN1, PLAAT3, PTMA, RAB11FIP1, RB1CC1, RNF213, RPL13, RPL18A, TCF4, TKT, TMED4, UBC, YWHAZ, ZBTB20, ZC3H7B
Column: Table3.xls-Venn_Diagram-1_selection-Unnamed_0
Caption: Click here for additional data file

Genes (248): A2M, ACTA1, ACTA2, ACTC1, ACTG1, ADD3, ADH1B, ADIRF, AKAP12, ALB, ALDH2, ALDH6A1, ALDOB, ANKRD1, AP1S1, APOA1, APOA2, APOC1, APOC2, APOC3, APOE, ARHGAP1, ATP1B1, ATP5F1E, ATP5MC3, ATP5ME, ATP5PF, ATP5PO, B2M, BCL10, C11orf58, C6orf62, CALM1, CCDC152, CCNI, CD46, CD74, CDC37, CFL1, CKM, CLIC1, CLU, CNOT6L, CNOT9, COLGALT1, COX6A2, COX6B1, COX6C, COX7A1, COX7B, COX7C, COXFA4, CRIP2, CRYAB, CSH1, CTTN, CXCL14, CYC1, DCN, DECR1, DES, DNAJA1, DNPH1, DPYSL2, DRAP1, EEF1B2, EIF1, EIF3M, ELOB, EPAS1, F11R, F3, FABP1, FABP3, FABP4, FABP5, FAU, FGB, FN1, FTH1, FTL, G0S2, GAPDH, GLUL, GPI, GPM6A, GPX3, GREM1, H3-3B, HBA1, HBA2, HBB, HBG1, HBG2, HDGF, HINT1, HMGB2, HNRNPA1, HNRNPF, HSBP1, HSP90AB1, HSP90B1, HSPD1, IER2, IFRD1, IGF2, IGLL5, ITGB1, ITM2B, ITM2C, JCHAIN, KLF3, KLF6, KLK6, KPNB1, KRT7, LARS1, LDHB, LIPH, LSM3, LY6E, MAP1B, MAP1LC3B, MB, MBNL1, MBP, MDH1, MGP, MKNK2, MRPS21, MT1X, MYH7, MYL12A, MYL2, MYL3, MZT2A, NAP1L1, NAXE, NDUFA1, NDUFA3, NDUFB1, NDUFB2, NDUFB8, NR4A2, NUCLEOLIN, OCIAD2, PABPC1, PAFAH1B2, PAPOLA, PCBP2, PFN1, PHGR1, PHYH, PIGR, PKM, PLP1, POLR2E, PPIA, PPP1CA, PPP3CA, PPP4C, PPP6R3, PRDX5, PRR4, PSMA7, PSMB4, PSMB6, PTMA, PUF60, REEP3, RNASE1, RPL10, RPL13, RPL13A, RPL15, RPL18, RPL23A, RPL24, RPL3, RPL35A, RPL4, RPL7, RPLP0, RPLP2, RPN2, RPS13, RPS14, RPS15, RPS15A, RPS19, RPS27, RPS28, RPS29, RPS3, RPS7, RPS9, RTN3, S100A6, SAR1A, SAT1, SEC62, SELENOP, SEM1, SERPINA1, SFTPA1, SFTPA2, SFTPB, SFTPC, SLC25A4, SON, SPARCL1, SPTBN1, SRPK2, SRSF9, STUB1, SUMF2, SUMO1, SYNCRIP, SYNRG, SYT1, TAGLN, TAOK1, TCAP, TF, TIMP1, TIMP3, TMBIM6, TMOD3, TMT1A, TNNI3, TNNT2, TPM1, TPT1, TSPAN1, TTN, TTR, TUBA1A, TUBB, TXNIP, UBC, UBE2H, UBE2W, UGDH, UPK3BL1, UQCRB, YWHAH, YWHAZ, ZFP36L1
Column: Table1.xls-Venn_Diagram_selection_unfixed-Unnamed_0
Caption: Click here for additional data file

Genes (165): ACTB, ACTG1, ACTN4, ALB, ALDOA, ANAPC11, AP2S1, APOA2, ARHGAP1, ARL6IP1, ATP1B1, ATP2A2, ATP5MC1, AURKAIP1, B2M, BAZ1B, BOLA2B, BRAF, C6orf62, CAMK2N1, CAST, CBX6, CCT8, CKM, CLIC1, CNOT9, COX7A1, COXFA4L3, CSTB, EEF1A1, EEF1G, EIF1, EIF1B, EIF2S2, EIF4A2, EIF5, EIF5AL1, EIF5B, ERBIN, FABP1, FABP4, FAU, FKBP1A, FTH1, FTL, G0S2, GAPDH, GPI, GPX4, GUK1, H2AZ2, HBA1, HBA2, HBB, HDGF, HNRNPA1, HNRNPL, HSP90AB1, IARS2, IQGAP1, JCHAIN, JUP, KIAA0232, KLF3, KPNA5, KRT8, LDHB, LMNA, MAP3K12, MIEN1, MKNK2, MPC2, MYDGF, MYH7, MYL12A, MYL2, NACA, NAXE, NDUFA5, NDUFB8, NDUFV2, NECTIN2, NME2, NR4A2, OAZ1, PABPC1, PCBP2, PEBP1, PGK1, PIK3R1, PKN2, PLAAT3, PPA1, PRKDC, PSMA7, PTMA, PTP4A2, PURA, PWP1, QSOX1, RAB12, RAB1B, RABAC1, RACK1, RHOB, RNF213, RPL10, RPL10A, RPL12, RPL13, RPL15, RPL18A, RPL23, RPL24, RPL27A, RPL35, RPL4, RPL5, RPL7, RPL8, RPLP0, RPLP2, RPN2, RPS11, RPS14, RPS15, RPS16, RPS17, RPS18, RPS19, RPS2, RPS23, RPS25, RPS27, RPS27A, RPS28, RPS3, RPS3A, RPS6, RPS8, S100A11, S100A4, SAP18, SERINC3, SFTPC, SMC4, SON, SPCS2, SPINT2, SRP9, SRSF11, STT3A, TLE5, TMEM123, TMSB10, TOMM5, TPM1, UBC, UQCC2, WBP2, WSB2, YBX1, YWHAQ, YWHAZ, ZFP36L1
Column: Table2.xls-Venn_Diagram_selection_unfixed-Unnamed_0
Caption: Click here for additional data file

Paper: PMC9703136
